Gene lists read by software from the paper's tables and supplementary files (Rummagene). Names were converted to human gene symbols, whatever the organism studied; row order is not kept.

Genes (7): CD2AP, MAFB, NPHS1, NPHS2, PODXL, SYNPO, WT1
Column: 41467_2018_7594_MOESM6_ESM.xlsx-Fig_3F-Unnamed_0
Caption: GEO accessions of newly data generated for the manuscript: GSE**1**  Source Data

Genes (88): AIF1, ALDH1A2, AMIGO2, APOD, ARHGAP19, ARHGEF10, ARRB1, ATP10A, BMP7, BST2, C1R, C1S, CD200, CD81, CDC42EP3, CHI3L1, CLDN5, COL4A5, CTDSPL, DCN, DPP6, DPYSL3, F5, FGF1, FLRT2, FNBP1, FRY, GMDS, GPNMB, GPRC5A, GRK5, H2BC12, ITGA3, KLK6, KLK7, LIMK2, LOX, LOXL1, LRRC2, MAFB, MAGI2, MCM6, MGAT5, MICAL2, MXRA8, MYL9, MYO1D, NDN, NDNF, NES, NFASC, NPHS1, NPHS2, NPR1, PARD3, PARVA, PDE4B, PEA15, PIEZO1, PLCE1, PLTP, PNMA2, PODXL, PRKAR2B, PTPRO, RECK, RIPOR1, ROBO1, SEMA3G, SNCA, SPARC, SPOCK1, SPOCK2, SPTAN1, SRGAP2, SULF1, SYNPO, TCF21, TNNT2, TPPP3, TRAM2, TRIB2, TYRO3, USP46, WFS1, WT1, ZDHHC6, ZNF185
Column: 41467_2018_7594_MOESM6_ESM.xlsx-Fig_3G-ensembl_id; 41467_2018_7594_MOESM6_ESM.xlsx-Fig_3G-symbol
Caption: GEO accessions of newly data generated for the manuscript: GSE**1**  Source Data

Genes (10): CD2AP, KIRREL1, LMX1B, MAFB, NPHS1, NPHS2, PODXL, SYNPO, TCF21, WT1
Column: 41467_2018_7594_MOESM6_ESM.xlsx-Supp_2B-Unnamed_0
Caption: GEO accessions of newly data generated for the manuscript: GSE**1**  Source Data

Paper: PMC6279764
